Paper: PMC7397864
Gene lists read by software from the paper's tables and supplementary files (Rummagene). Names were converted to human gene symbols, whatever the organism studied; row order is not kept.

Column: supp_gr.254219.119_Supplemental_Table_S6.xlsx-Table_S6A-motif
Caption: Supplemental Material
Genes (73): ATF4, ATF6, BACH2, BPTF, CREB1, CTCF, DBP, EBF1, EHF, EP300, ESR1, ESRRA, FEV, FOSL2, FOXN1, GFI1, GTF2I, HES1, HIC1, HIF1A, HMX1, IKZF1, IKZF2, JUN, KLF12, KLF4, LMO2, MAFB, MAZ, MTF1, MYB, MYOD1, MZF1, NFE2, NFE2L1, NFE2L2, NFIX, NKX3-2, NR1H4, NRF1, PATZ1, PAX2, PAX5, POU5F1, PPARG, RBPJ, RREB1, SOX17, SOX2, SP1, SPI1, SPIB, SPZ1, SRF, TBP, TEAD1, TFAP2B, TFAP4, TFCP2, TFDP1, TGIF1, TLX2, TP53, XBP1, YY1, ZBTB14, ZBTB18, ZBTB6, ZEB1, ZNF143, ZNF148, ZNF384, ZNF423
